Paper: PMC11954833
Gene lists read by software from the paper's tables and supplementary files (Rummagene). Names were converted to human gene symbols, whatever the organism studied; row order is not kept.

Column: mmc1.docx-1-OPN
Genes (5): GAPDH, IL6, TLR4, TLR8, VCAM1
